Paper: PMC12425179
Source: Rummagene, which extracts columns of genes from supplementary tables. Genes are given as human symbols even where the study used another organism, and not in the table's order.

Column: pone.0331696.s002.docx-0-Items
Genes (4): DLX4 ESS2 GATD3 IKBKG

Column: pone.0331696.s003.docx-0-Items
Genes (5): DLX4 ESS2 GATD3 IKBKG STS
